Paper: PMC10849530
Gene lists read by software from the paper's tables and supplementary files (Rummagene). Names were converted to human gene symbols, whatever the organism studied; row order is not kept.

Column: media-1.pdf-2-Gene
Genes (20): ACTR1A, ACTR8, BICRA, CHD6, HSPA1L, HSPA5, HSPA8, INO80B, MED13, NFRKB, PRPF8, RPA1, RPS6, RUVBL2, SMARCA5, SUPT16H, TAF3, TAF7, U2AF2, ZNF687
